Paper: PMC9741390
Gene lists read by software from the paper's tables and supplementary files (Rummagene). Names were converted to human gene symbols, whatever the organism studied; row order is not kept.

Column: ijms-23-15174.nxml--Factors
Caption: 4. Roles of KLFs in Normal Bone Physiology (**Table 1**)  In vivo skeletal phenotypes caused by loss (LOF) or gain (GOF) of function of KLFsKLF1KLF2KLF3KLF4KLF5KLF6KLF7KLF8KLF9KLF10KLF11KLF12KLF13KLF14KLF15KLF16KLF17
Genes (17): KLF4, KLF10, KLF17, KLF6, KLF15, KLF11, KLF16, KLF5, KLF1, KLF12, KLF3, KLF7, KLF8, KLF13, KLF14, KLF2, KLF9
